Source: Rummagene, which extracts columns of genes from supplementary tables. Genes are given as human symbols even where the study used another organism, and not in the table's order.

Genes (6): SMG1, JMJD6, PIR, LIAS, IRF6, ASL
Column: jimaging-11-00454.nxml-Table_3-Orientation

Paper: PMC12733697
